Gene lists read by software from the paper's tables and supplementary files (Rummagene). Names were converted to human gene symbols, whatever the organism studied; row order is not kept.

Genes (1863): ABCC9, ABCE1, ABCF1, ABCF3, ABLIM1, ABR, ABRAXAS2, ABT1, ACACB, ACADM, ACBD3, ACHE, ACLY, ACOX3, ACTB, ACTC1, ACTN2, ACTN4, ACVR1B, ACVR2A, ACVRL1, ACY1, ADAM11, ADAM19, ADAM28, ADAP2, ADCY10, ADCY2, ADCY3, ADCY5, ADI1, ADISSP, ADRA2B, ADSS2, AEBP1, AEBP2, AFAP1, AFP, AGA, AGTR2, AHDC1, AIFM1, AIPL1, AKAP12, AKAP19, AKT2, ALDH7A1, ALDOA, ALG10, ALPG, ALPI, ALPL, ALPP, ALS2, AMOTL2, ANAPC1, ANAPC2, ANKRD13B, ANKRD23, ANKRD27, ANKS1B, ANP32B, ANTKMT, ANXA13, ANXA7, AP3M1, APBB1, APC2, APCS, APEH, APLF, APOA2, APOBEC2, APOH, APOL2, APP, AR, ARFGAP3, ARHGAP15, ARHGAP18, ARHGAP21, ARHGDIG, ARHGEF2, ARHGEF4, ARIH1, ARL2, ARL3, ARL4A, ARL6IP1, ARMCX3, ARPC5, ARPC5L, ARRB1, ASCL1, ASGR1, ASGR2, ASH1L, ASXL2, ATCAY, ATF2, ATF6, ATF6B, ATF7IP, ATG9A, ATM, ATP1A1, ATP1B1, ATP23, ATP2A3, ATP2B1, ATP2B2, ATP6V0C, ATP6V0D1, ATP7A, ATR, ATXN1, ATXN10, AURKAIP1, AZU1, B4GALT1, BACH1, BAHD1, BATF, BBC3, BCAP31, BCKDK, BCL10, BCL6B, BCLAF1, BEND2, BET1L, BGLAP, BGN, BICD2, BID, BMI1, BMP1, BMP15, BMP3, BMP4, BMP8B, BNIP3, BNIPL, BPI, BRD1, BRF1, BRMS1, BRMS1L, BSN, BTAF1, BTLA, BTRC, C1QA, C1QB, C1orf94, C4A, C6orf62, C8B, C8orf48, C9, CA12, CA2, CA9, CABLES2, CACNA1C, CADPS, CALCA, CALCR, CALD1, CALU, CAMKV, CAMLG, CAP1, CAP2, CAPZB, CARD6, CARD8, CASKIN1, CASP4, CASP9, CASR, CAST, CAV2, CAV3, CBFB, CBL, CBR3, CBX1, CBX2, CBX4, CBX8, CCDC112, CCDC120, CCDC136, CCDC137, CCDC141, CCDC17, CCDC22, CCDC33, CCDC42, CCDC50, CCDC6, CCDC86, CCDC88B, CCDC92, CCK, CCKAR, CCL1, CCL11, CCL14, CCL24, CCL25, CCL3L1, CCL7, CCNB1IP1, CCNB3, CCND1, CCNE1, CCNE2, CCNK, CCNL1, CCNL2, CCNT1, CCNT2, CCR3, CCR8, CCT7, CD163, CD2, CD300E, CD36, CD3D, CD3E, CD44, CD46, CD47, CD86, CD8A, CD8B, CDA, CDC14A, CDC26, CDC6, CDC7, CDH11, CDH7, CDK17, CDK18, CDK19, CDK3, CDK5R1, CDK5R2, CDK6, CDKN1A, CDKN1C, CDKN2A, CDKN3, CDX1, CDX4, CEACAM8, CEBPA, CEBPE, CENPA, CENPO, CEP250, CEP57, CEP72, CEP97, CES1, CFD, CFDP1, CFHR1, CFHR3, CFP, CGA, CHAF1A, CHD1, CHD3, CHD9, CHGA, CHIC2, CHMP2A, CHRM1, CHRM5, CHRNA3, CHRNA4, CHUK, CIAO1, CIAO2A, CIDEA, CIITA, CKAP2, CKAP5, CKMT2, CKS1B, CKS2, CLASP1, CLCA2, CLDN16, CLDN7, CLDN8, CLEC11A, CLEC4F, CLEC4M, CLNS1A, CLPB, CLTA, CLTB, CLTC, CMTM3, CNDP1, CNKSR1, CNKSR2, CNKSR3, CNN3, CNNM3, CNOT1, CNOT10, CNOT12, CNOT7, CNOT8, CNTNAP2, COASY, COG3, COL18A1, COL23A1, COL3A1, COL4A3, COL4A4, COL5A2, COL9A1, COL9A3, COMMD3, COMMD8, COPB2, COPG2, COPS5, COPZ1, COPZ2, CORO2B, COX4I1, CP, CPAMD8, CPEB1, CPLX1, CPNE4, CPSF2, CPSF4, CR1, CREBBP, CREBZF, CRIP1, CRK, CRLF2, CRMP1, CRTC2, CRTC3, CRYBA1, CRYGC, CSF3, CSNK1A1, CSNK2A1, CSNK2A2, CSNK2B, CSRNP2, CSTA, CSTF3, CSTPP1, CTNNA3, CTNNAL1, CTNNBIP1, CTR9, CTSG, CTSH, CUEDC2, CUL3, CWC25, CXCL1, CXCR4, CYB561D2, CYB5R1, CYB5R2, CYB5R3, CYBA, CYCS, CZIB, DAB1, DAB2, DAP3, DAZ3, DAZ4, DAZAP2, DBF4B, DBNL, DCAF11, DCAF8, DCC, DCLRE1C, DCN, DCTD, DDI1, DDX17, DDX18, DDX19B, DDX20, DDX27, DDX3X, DDX42, DEAF1, DEDD, DEFA5, DERL1, DERL2, DES, DGCR8, DGKA, DGKQ, DHDDS, DHH, DHRS7B, DHX30, DIS3, DIS3L2, DIXDC1, DKK2, DKK3, DLC1, DLG1, DLG4, DLG5, DLGAP1, DLST, DLX5, DMBX1, DMD, DMTF1, DNAJB1, DNAJB11, DNAJB4, DNAJC14, DNAJC7, DNAL4, DNASE1, DNM1L, DNMT3A, DNTTIP1, DOK5, DOT1L, DPF2, DPM1, DPP3, DSG2, DUSP19, DUSP22, DUSP5, DVL2, DYNC1I2, DYNC1LI2, DYNLL1, DZIP1, DZIP3, E2F1, E2F2, E2F3, E2F4, EAPP, ECHDC2, ECM1, EDN3, EEF1A1, EEF1E1, EFCAB6, EFHC1, EFNA5, EFNB3, EGF, EGFR, EGR2, EHD2, EHMT1, EID1, EID2, EIF1, EIF1AD, EIF1AX, EIF2AK4, EIF3C, EIF3D, EIF4B, EIF4EBP3, EIF4ENIF1, EIF4G1, EIF4G2, EIF6, ELF1, ELF2, ELF4, ELP2, ELP3, ELSPBP1, EMB, EMD, EML1, EML3, ENOX1, ENPP1, ENY2, EP300, EPAS1, EPB42, EPC1, EPCAM, EPDR1, EPHA4, EPHA7, EPHB2, EPM2A, EPN3, EPS15, EPS8, ERCC6, EREG, ERG28, ERMAP, ERP27, ERP44, ESRRB, ETV1, ETV4, ETV7, EVC2, EXD3, EXO1, EXOC3, EXOC7, EXOSC10, EXOSC4, EXOSC8, EXPH5, EXT2, EYA3, EZR, F11, F11R, F12, F2, F2RL1, F2RL2, FAM107A, FAM193B, FANCL, FAR1, FAS, FBL, FBLN1, FBN1, FBP1, FBXO30, FBXW2, FBXW8, FCAR, FCER2, FDFT1, FEN1, FERD3L, FERMT3, FFAR1, FGA, FGD1, FGF10, FGF13, FGF18, FGF5, FGF6, FGG, FHIP1B, FHIT, FHL2, FHL3, FHL5, FICD, FIP1L1, FKBP5, FKBP8, FLNA, FLOT2, FLRT3, FLT3, FLYWCH1, FMN1, FMNL1, FMNL2, FMOD, FMR1, FN1, FOXL1, FOXL2, FOXO3, FRMD6, FSD1, FSTL3, FUBP1, FUNDC2, FUS, FUT4, FXYD1, FXYD3, FYB1, FYN, FZD9, FZR1, GAB1, GAB3, GABRA1, GABRA3, GABRB1, GABRB2, GABRD, GABRG1, GABRG2, GABRG3, GABRR1, GABRR2, GAD2, GADD45A, GADD45G, GALNT1, GALNT2, GAPVD1, GARIN6, GAS1, GC, GCG, GCKR, GDA, GDE1, GDI1, GEMIN5, GGCX, GH2, GIN1, GIT1, GJA3, GJA8, GLIS3, GLRB, GLRX3, GLUD1, GLYAT, GNA13, GNAI3, GNAZ, GNGT1, GNPDA1, GNPTG, GOLGA1, GP5, GPD2, GPKOW, GPM6A, GPR183, GPSM3, GRIA4, GRIK2, GRIK3, GRIN1, GRIN3B, GRM4, GRM6, GRP, GSDME, GSN, GSTM1, GSTM2, GSTM4, GSTO1, GSTP1, GTF2A2, GTF2E2, GTF3A, GTF3C1, GTPBP1, GUCA1A, GUCY2F, GYPB, GYPC, H1-0, H1-2, H2AC18, H2AC4, H2AX, H2BC21, H3-4, H3C1, HAP1, HAPLN1, HBG2, HCFC1R1, HCLS1, HCRT, HCRTR1, HDAC2, HEBP2, HECW1, HECW2, HERPUD1, HEXIM1, HEY1, HLA-DRB1, HLA-DRB4, HLA-G, HLF, HMG20A, HMGCR, HMGN1, HMMR, HMOX2, HNF1A, HNRNPA2B1, HNRNPA3, HNRNPK, HOOK1, HOXA2, HOXB4, HOXB9, HOXC4, HOXD9, HPCAL1, HRAS, HSD17B10, HSF1, HSP90AB1, HSP90B1, HSPA1A, HSPA8, HSPB3, HSPB9, HSPBP1, HSPG2, HTATIP2, HTR1A, HTR1B, HTR6, IBTK, ICAM1, ICAM5, IER3, IFI27, IFIT1, IFIT2, IFIT3, IFNG, IFT38, IFT80, IGDCC3, IGF2BP1, IGFBP3, IGHMBP2, IGSF21, IKBKE, IKZF1, IKZF2, IKZF4, IL12RB1, IL12RB2, IL13, IL13RA1, IL15, IL16, IL18R1, IL18RAP, IL1R2, IL1RAP, IL21, IL27RA, IL2RG, IL38, IL7, ILK, IMMT, INA, ING1, ING2, ING4, ING5, INHBA, INHBB, INPP1, INPP5E, INPPL1, INS, INSL3, INSM1, INTS11, INTS9, IRAK2, IRF2BP2, IRS4, IRX4, IRX5, ISYNA1, ITGA6, ITGA9, ITGAL, ITGAM, ITGB3BP, ITPR2, JAKMIP1, JAM2, JAM3, JPH2, JPH3, JTB, JUP, KAT2A, KBTBD7, KCNA10, KCNAB2, KCNB1, KCNC1, KCNG2, KCNH1, KCNJ11, KCNJ15, KCNJ16, KCNJ5, KCNJ6, KCNK15, KCNK9, KCNMA1, KCNQ2, KCNQ4, KCNQ5, KCNRG, KCNS3, KDM1A, KDM2A, KDM6A, KIAA1549, KIDINS220, KIF13A, KIF14, KIF1A, KIF22, KIF23, KIF2B, KIF3B, KIF5C, KIFC2, KIR2DL3, KLHL26, KLHL35, KLHL8, KLK3, KLK6, KLRB1, KLRC2, KLRC4, KNG1, KRR1, KRT18, KRT6A, KRT81, KRT9, KRTAP4-12, KSR2, LAD1, LAG3, LALBA, LAMA2, LAMA3, LAMP1, LAMP2, LAPTM5, LCN2, LCP2, LDHA, LDHB, LENG8, LGALS13, LGALS2, LHX9, LIF, LILRB1, LIMS1, LIMS2, LINGO1, LMBR1L, LMNB1, LMO1, LMO3, LMTK2, LNPEP, LNX1, LOXL3, LPXN, LRP12, LRP2, LRP2BP, LRPPRC, LRRC8D, LSP1, LTBP3, LTBP4, LTBR, LYL1, LYPLA1, MACF1, MAD1L1, MADD, MAEA, MAFF, MAFG, MAG, MAGEB4, MAGED2, MAGEE1, MAMSTR, MAP2K3, MAP2K4, MAP2K7, MAP3K11, MAP3K6, MAP3K7, MAP4K2, MAPK13, MAPK14, MAPK3, MAPK7, MAPKAP1, MAPKAPK2, MAST2, MATN2, MATN3, MATN4, MAVS, MAX, MBD1, MBD3, MBD3L1, MC3R, MCHR1, MCM3AP, MCRS1, MDFI, MDH2, ME2, MED19, MED4, MED7, MED8, MED9, MEGF8, MEIS3, MEN1, METAP2, METTL9, MEX3D, MFN1, MFN2, MGAT1, MGAT4B, MIA, MIB1, MIB2, MICA, MICAL1, MICAL2, MICAL3, MICB, MIF4GD, MINPP1, MKRN1, MKS1, MLC1, MMP26, MMP7, MMRN1, MNAT1, MNT, MOAP1, MOCS2, MOG, MORF4L1, MPRIP, MPZ, MPZL1, MRAS, MRC1, MRI1, MRPL4, MRPL42, MRPS26, MRPS34, MS4A7, MSH3, MST1, MSX1, MTHFS, MTMR8, MTSS1, MUC1, MUC2, MUSK, MXD1, MXD4, MYB, MYC, MYD88, MYF6, MYH1, MYH10, MYL12B, MYL2, MYL6, MYL9, MYO18B, MYO5A, MYO7A, MYO9B, MYRIP, MYT1, N4BP2, N4BP3, NAB1, NACC1, NAGPA, NANOS1, NAP1L5, NAT8, NAV1, NBN, NCAM1, NCAN, NCBP1, NCBP2, NCDN, NCF2, NCOA5, NCOR1, NCSTN, NDC80, NDEL1, NDOR1, NDUFA1, NDUFB1, NDUFS7, NDUFV2, NDUFV3, NEB, NEDD1, NEK3, NEK8, NEURL2, NEUROD1, NEUROD6, NEXN, NFATC2IP, NFE2L2, NFIL3, NFKB1, NFKBIE, NFRKB, NFYB, NGEF, NID1, NIF3L1, NIP7, NIPBL, NISCH, NKD1, NKIRAS2, NKRF, NKX2-1, NLGN2, NME4, NME5, NOAZFP, NOD2, NOG, NOM1, NOMO3, NONO, NOP53, NOSIP, NOX4, NPAT, NPFF, NPHP1, NPHP4, NPHS2, NPLOC4, NPTX1, NPY, NQO1, NR0B1, NR1I3, NR5A1, NRAP, NRBP1, NRCAM, NRP1, NRTN, NTN3, NTRK3, NTS, NUCB1, NUMA1, NUP107, NUP133, NUP85, NUP98, NXPH2, NXPH3, OASL, OAZ1, OGFOD2, OLFM4, OPCML, OPHN1, OPN1LW, OPRM1, ORAI1, ORAI2, OSBP, OSGEP, OSM, OSMR, OSTF1, OTUD5, OTX1, P2RY12, P4HB, PA2G4, PABPC1, PABPN1, PACS1, PAICS, PAIP1, PAIP2, PAK2, PAK6, PAN2, PAN3, PANK4, PAPPA, PARD3, PARP2, PARVA, PARVG, PATJ, PAX2, PAX7, PBLD, PBRM1, PBXIP1, PCBP3, PCDHA6, PCGF6, PCLO, PCNA, PCSK2, PCSK6, PDCL2, PDE10A, PDE4A, PDE4D, PDE6H, PDK2, PDK3, PDLIM4, PDLIM7, PDP1, PDPK1, PDPN, PDX1, PDZK1, PDZK1IP1, PEA15, PECR, PEF1, PELI1, PEPD, PEX11B, PEX14, PEX5L, PEX6, PFDN2, PGAM1, PGK1, PGLS, PGR, PGS1, PHB2, PHIP, PHKA2, PHKG2, PHOX2A, PHYHIP, PHYHIPL, PI3, PI4K2A, PIAS2, PIGY, PIK3CB, PIK3R1, PIK3R2, PIM1, PIR, PITPNM1, PIWIL2, PJA2, PKD1, PKHD1, PKIB, PKIG, PKNOX1, PLAA, PLAAT3, PLAAT4, PLAG1, PLAT, PLCE1, PLD2, PLEKHA4, PLEKHB1, PLEKHB2, PLEKHF1, PLEKHF2, PLEKHG2, PLEKHG4, PLP1, PLXNA1, PLXNA2, PLXNB1, PLXNB2, PLXNB3, PLXND1, PMF1, PNKP, POGZ, POLD2, POLD3, POLK, POLM, POLR2C, POLR2D, POLR2E, POLR2H, POLR2K, PON1, POP5, POU1F1, POU2F1, POU4F2, PPARA, PPARD, PPFIA2, PPFIA3, PPFIA4, PPIA, PPIG, PPIH, PPM1E, PPM1J, PPOX, PPP1CA, PPP1R11, PPP1R12A, PPP1R12B, PPP1R8, PPP1R9B, PPP2R1B, PPP2R3A, PPP2R5E, PPP3CB, PPP4R2, PPP4R4, PPP6C, PPRC1, PPY, PRAM1, PREP, PRF1, PRIMA1, PRKAA1, PRKACA, PRKAG3, PRKAR2B, PRKCB, PRKCE, PRKCZ, PRKD1, PRKD2, PRMT3, PRMT5, PRNP, PROS1, PRPF19, PRPF3, PRPF38B, PRRT2, PRRX1, PRSS8, PRX, PSEN2, PSIP1, PSMA1, PSMA2, PSMB10, PSMB2, PSMB4, PSMB5, PSMB7, PSMB9, PSMC5, PTGER3, PTGES2, PTGES3, PTHLH, PTOV1, PTPN11, PTPN18, PTPN6, PTPN7, PTPRB, PTPRC, PTPRD, PTPRF, PTPRG, PTPRN2, PURB, PVR, PWP2, PYGO1, PZP, QSOX1, R3HDM1, R3HDM2, RAB11FIP1, RAB11FIP3, RAB11FIP4, RAB14, RAB17, RAB1A, RAB2A, RAB31, RAB3A, RAB3B, RAB3C, RAB3GAP2, RAB3IP, RAB4A, RAB5C, RAB7A, RAB8A, RABAC1, RABGAP1, RABIF, RAD1, RAD51, RAD51AP1, RAD51C, RAD54L, RAET1E, RAF1, RAI1, RAI14, RALGPS1, RALGPS2, RALYL, RAMP3, RANBP9, RAP1GDS1, RAP2A, RASA2, RASA3, RASAL2, RASD2, RASGRP1, RASL11B, RASL12, RAVER1, RB1, RB1CC1, RBBP7, RBM24, RBP3, RBX1, RCN3, RCOR3, RDX, RECK, REEP6, REG1A, REG1B, REL, REV3L, REX1BD, RFC4, RFC5, RFX5, RFXAP, RGL4, RGMA, RGS1, RGS13, RGS20, RHOA, RHOC, RHOG, RHOJ, RHOT2, RIF1, RIGI, RILP, RILPL2, RIN3, RIOX2, RIPK3, RNASE1, RNASE2, RNASEL, RND2, RNF144A, RNF144B, RNF146, RNF220, ROBO4, ROR2, RPAP3, RPL17, RPL23A, RPL30, RPL38, RPL9, RPP21, RPP25, RPP38, RPS11, RPS16, RPS19BP1, RPS25, RPS26, RPS6, RPS6KA5, RPTOR, RRAGB, RRBP1, RRN3, RSF1, RSL24D1, RSU1, RTN4, RTRAF, RUNX1T1, RUSC1, RXFP4, RXRA, RYR2, S100A1, S100A4, S100A6, S100A8, S100B, S1PR2, S1PR3, S1PR5, SAA1, SAAL1, SAMD3, SAMD4A, SAMD4B, SAP30, SARNP, SAT1, SATB1, SATB2, SCAF1, SCAMP1, SCIN, SCLT1, SCN3A, SCNN1B, SCOC, SCP2, SDHB, SEC23A, SEC24A, SEC24B, SECISBP2, SECTM1, SELL, SELP, SEMA6A, SERGEF, SERPINA3, SERPINE1, SERPINF1, SERPING1, SESN1, SF3A2, SF3A3, SF3B2, SFTPD, SGCB, SGCZ, SGK3, SGSM3, SH2D1A, SH2D4A, SH3GL3, SH3KBP1, SHARPIN, SHC1, SHC4, SHMT1, SHMT2, SIGLEC10, SIK2, SIVA1, SIX1, SIX4, SKIC2, SLBP, SLC12A1, SLC12A6, SLC12A9, SLC15A2, SLC16A10, SLC17A7, SLC1A5, SLC22A1, SLC22A5, SLC22A6, SLC25A11, SLC25A20, SLC26A6, SLC6A8, SLC7A5, SLC8A1, SLC8A3, SLC9A2, SLCO1C1, SLIT1, SMAD2, SMAD3, SMAD7, SMAD9, SMARCC2, SMS, SMTN, SNAP23, SNAP29, SNAP91, SNCB, SNCG, SNPH, SNRPA1, SNX1, SNX18, SNX2, SNX33, SNX6, SORBS1, SORD, SOX1, SP1, SP100, SPACA9, SPAG4, SPART, SPATA20, SPATA46, SPC25, SPEF1, SPEN, SPHK2, SPHKAP, SPI1, SPIN1, SPOCK3, SPP1, SPRY1, SPTAN1, SPTBN1, SPTBN2, SPTBN4, SPTLC2, SRA1, SRC, SREBF1, SRI, SRP54, SRP72, SRPK3, SSBP3, SSBP4, ST13, ST14, ST3GAL3, ST6GALNAC6, STAC3, STAMBP, STAR, STAT6, STEAP3, STIL, STK11, STK16, STOM, STON2, STX18, STX1A, STX2, STX6, STX8, SUMO3, SUPT3H, SUPT4H1, SURF2, SUSD1, SUV39H1, SV2B, SYMPK, SYNRG, SYT8, SYTL2, TADA2A, TAF1, TAF1A, TAF1B, TAF2, TAF4, TAGLN, TAL1, TAL2, TALDO1, TANC1, TAOK2, TASP1, TBC1D25, TBC1D3C, TBCB, TBL1XR1, TBL3, TBX5, TBXA2R, TCEA2, TCF3, TCP1, TDP1, TENT5B, TERF2, TF, TFCP2, TFDP1, TG, TGFBR2, TGIF1, TGOLN2, THAP1, THAP4, THAP8, THBD, THBS1, THBS3, TIA1, TICAM2, TIMM22, TIMP1, TINAG, TINF2, TJP1, TLE5, TLN1, TLR7, TLX3, TM9SF2, TMEM147, TMEM214, TNFRSF10A, TNFRSF10C, TNFRSF19, TNFRSF25, TNFRSF6B, TNFSF10, TNIK, TNNI1, TNNI3K, TNPO2, TNRC6B, TNXB, TOB2, TOM1L1, TOR1AIP2, TP53BP2, TP53I3, TP53INP1, TP53RK, TPM2, TPST1, TRAF2, TRAF6, TRAF7, TREML1, TREX2, TRHR, TRIB1, TRIM17, TRIM21, TRIM23, TRIM24, TRIM33, TRIM38, TRIM5, TRIM55, TRIOBP, TRIP11, TRIP12, TRPC1, TRPM2, TRPM6, TRPM7, TSC22D1, TSHB, TSLP, TSN, TSNAXIP1, TSPAN1, TSSK1B, TST, TTBK1, TTC1, TTC27, TTC3, TUBB1, TUFM, TUSC3, TWF2, TWIST1, TXNIP, TXNL1, TXNL4B, TYK2, UBB, UBC, UBD, UBE2D4, UBE2E3, UBE2N, UBL5, UBXN1, UBXN11, UCN, UCN3, UHRF2, ULK1, UMPS, UNC13D, UNC5A, UPF3A, UQCRC1, UQCRC2, URM1, UROS, USH1G, USP28, USP39, USP7, USP9Y, UTP3, UXS1, VAMP2, VANGL2, VAPA, VASN, VAV2, VAV3, VCAM1, VCPIP1, VDR, VEGFA, VEGFB, VEPH1, VIM, VIP, VPREB3, VPS28, VPS29, VTCN1, WASL, WBP2, WDR18, WDR3, WDR47, WDR74, WDR83, WNT1, WNT3, WNT4, WNT5A, WRN, WRNIP1, WWP1, WWP2, XPO1, XPO5, XRCC2, XRCC4, XRCC5, XRCC6, YAF2, YARS1, YEATS4, YIPF4, YWHAG, YWHAH, YWHAQ, ZBED1, ZBTB32, ZBTB48, ZBTB7A, ZBTB7B, ZC3H14, ZC3H7A, ZCCHC12, ZCCHC13, ZDHHC16, ZDHHC17, ZFAND3, ZFAND6, ZFP36, ZMIZ2, ZMYM5, ZMYND11, ZMYND19, ZNF142, ZNF202, ZNF205, ZNF227, ZNF250, ZNF274, ZNF276, ZNF277, ZNF287, ZNF382, ZNF398, ZNF41, ZNF440, ZNF496, ZNF558, ZNF581, ZNF622, ZNF8, ZNF804A, ZNF83, ZNFX1, ZNRD2, ZRSR2, ZSCAN16, ZWINT, ZYG11B
Column: 12859_2017_1969_MOESM2_ESM.xls-Sheet1-CNTF
Caption: Table 3. The precision, recall and F-measure of CPL algorithm based on RGFSN are 0.3**2**  PredictedComplex.xls is the prediction results of CPL algorithm based on RGFSN. (XLS 622 kb)

Genes (2007): A1CF, AAGAB, AARS1, AASDHPPT, ABCB11, ABCF1, ABCF3, ABHD5, ABLIM3, ABRAXAS2, ACADM, ACMSD, ACP5, ACP6, ACTB, ACTC1, ACTG1, ACTN4, ACTR3, ACVR1C, ACVR2B, ACVRL1, ADAM10, ADAM11, ADAMTS1, ADAMTS13, ADCY1, ADCY10, ADCY3, ADCY6, ADCY8, ADCYAP1, ADCYAP1R1, ADI1, ADM, ADRB1, ADRB2, ADRB3, AEBP2, AFG3L2, AFP, AFTPH, AGA, AGFG1, AGPS, AHR, AHSP, AIMP1, AIPL1, AKAP3, AKR1A1, AKR1B1, AKR1C3, AKT1, AKT1S1, ALAS1, ALDOA, ALDOB, ALDOC, ALG13, ALPG, ALS2, ANAPC5, ANG, ANGPT2, ANK1, ANKHD1, ANKRD13B, ANKRD13D, ANKRD44, ANKS1A, ANKZF1, ANP32B, ANTKMT, ANXA11, ANXA7, AOX1, AP1AR, AP1B1, AP1G2, AP2B1, AP3D1, AP4E1, APAF1, APCS, APH1B, APIP, APLF, APOA1, APOBEC2, APOC1, APP, AREG, ARFGAP1, ARFGAP3, ARG1, ARHGAP4, ARHGDIG, ARHGEF10L, ARHGEF4, ARID4A, ARL1, ARL5A, ARL6IP6, ARNT2, ARPC1A, ARPC1B, ARRB2, ARSF, ARSL, ASB8, ASCC1, ASCL1, ASCL2, ASCL3, ASH1L, ASH2L, ASIP, ATCAY, ATF1, ATF2, ATF4, ATF5, ATF7, ATG4A, ATOH1, ATP1A1, ATP1B1, ATP1B2, ATP23, ATP2A2, ATP5IF1, ATP5MF, ATP5MK, ATP6V0E1, ATP6V1A, ATP6V1G1, ATPAF2, ATRNL1, ATXN3, ATXN7, ATXN7L3, AURKAIP1, AVP, AXIN1, AZU1, B4GALT3, BACH1, BAHCC1, BAIAP2L1, BAIAP3, BAX, BBS4, BCCIP, BCKDK, BCL10, BCL11A, BCL2, BCL2A1, BCL2L10, BCL2L14, BCLAF1, BDNF, BEGAIN, BEND7, BET1L, BEX2, BFSP2, BGLAP, BGN, BHLHA15, BHLHE41, BID, BIRC2, BLM, BMP1, BMX, BNIPL, BORCS5, BRCA1, BRCA2, BRD3, BRDT, BRF1, BRWD1, BSG, BSPRY, BST1, BTAF1, BYSL, C10orf88, C19orf25, C1QTNF5, C1R, C4B, C4BPB, C5AR1, CABLES2, CABP2, CACNA1A, CACNA1H, CADM1, CADM4, CADPS, CALCRL, CALU, CAMK2G, CAMKV, CAMTA2, CAPNS1, CAPZA1, CAPZA3, CARD8, CARD9, CARHSP1, CARS1, CASKIN1, CASP4, CASP9, CAVIN1, CBFB, CBL, CBR1, CBX1, CBX2, CBY1, CCDC136, CCDC141, CCDC17, CCDC50, CCDC6, CCDC85B, CCDC86, CCDC88A, CCDC88B, CCDC88C, CCDC90B, CCDC92, CCK, CCL1, CCL19, CCL2, CCL23, CCL25, CCL3, CCNB1, CCND3, CCNE2, CCNF, CCNL1, CCNT1, CCR2, CCT3, CCT7, CD2BP2, CD58, CD7, CD84, CDC14B, CDC27, CDC34, CDC37L1, CDC40, CDC42EP5, CDC6, CDC7, CDCA5, CDH10, CDH24, CDH4, CDH6, CDH7, CDH8, CDHR2, CDK2, CDK4, CDK5R2, CDK7, CDT1, CDX1, CEBPA, CEBPB, CEBPG, CECR2, CELSR3, CENPB, CEP192, CEP250, CEP72, CEP76, CEP97, CES1, CFB, CFHR4, CFI, CFLAR, CHAC1, CHD3, CHD8, CHEK1, CHGA, CHIC2, CHLSN, CHML, CHMP1A, CHMP1B, CHMP4B, CHORDC1, CHPF, CHRAC1, CHRDL2, CHRNA3, CIAO1, CIAO2A, CIAO2B, CIDEB, CILK1, CIT, CITED2, CKAP2, CKAP4, CKAP5, CKB, CKS1B, CLASP2, CLCA1, CLCA2, CLCN3, CLDN16, CLDN3, CLDN4, CLDN5, CLDN7, CLDN8, CLEC3B, CLEC4A, CLEC4F, CLIC3, CLINT1, CLIP2, CLP1, CLPB, CLSTN3, CLTA, CLTB, CMKLR1, CMPK1, CNKSR2, CNN3, CNNM3, CNOT8, CNP, CNST, CNTN2, CNTNAP1, COASY, COG4, COIL, COL14A1, COL17A1, COL1A1, COL1A2, COL23A1, COL4A1, COL4A4, COL4A6, COL7A1, COMMD8, COMT, COPA, COPB2, COPS6, COPS7A, COPZ2, CORO1B, CORO2B, CPE, CPLX1, CPLX2, CPM, CPN1, CPNE3, CPSF1, CR1, CRABP2, CREBBP, CREBZF, CRELD1, CRIP1, CRIPTO, CRLF2, CRYAA, CRYAB, CSE1L, CSF2, CSF2RB, CSNK1A1L, CSNK1E, CSNK1G3, CSPG5, CSTF2, CSTF3, CSTPP1, CTBP1, CTCF, CTDSPL, CTNNA1, CUL1, CUL2, CXCL13, CXCL2, CXCR2, CXXC4, CYB561D2, CYB5A, CYB5R2, CYB5R3, CYBA, CYC1, CYLD, CYP11B1, CYP17A1, CYP1A1, CYTH2, CZIB, DAB2, DACH2, DAOA, DAPK3, DARS1, DAZ3, DAZAP1, DBF4, DBF4B, DBNDD2, DCAF7, DCAF8, DCC, DCTD, DCTN4, DCUN1D1, DDIT4L, DDR2, DDX11, DDX21, DEDD, DEFB103A, DERL2, DGKA, DGKH, DGKQ, DHH, DHPS, DHX15, DHX16, DHX30, DHX38, DHX9, DIS3, DLC1, DLGAP2, DLGAP3, DLL4, DLST, DLX1, DLX3, DMP1, DMXL2, DNAJA2, DNAJB2, DNAJC14, DNAJC30, DNALI1, DNM1, DNM1L, DNM3, DNMT3A, DNTTIP1, DOCK3, DOK2, DOK3, DOT1L, DPCD, DPM3, DPP4, DPY30, DPYSL5, DRAP1, DRD1, DSC1, DSC2, DTX1, DUSP10, DUSP12, DUSP16, DUSP19, DVL2, DVL3, DYNC1LI1, DYNC1LI2, DYNLL1, E2F2, E2F3, E2F4, E2F5, E2F6, EAPP, EBNA1BP2, ECD, ECM1, EDAR, EFEMP2, EFNA1, EFNA4, EFNB3, EFTUD2, EGFR, EGLN1, EGR2, EHMT1, EID1, EID2B, EIF1, EIF2AK1, EIF2AK2, EIF3A, EIF3C, EIF3F, EIF4EBP1, EIF4ENIF1, EIF4G1, EIF4G2, EIF5A2, EIF5B, ELAC2, ELAVL1, ELF1, ELF2, ELF4, ELK3, ELL, ELN, ELP1, ELP2, EMCN, EMG1, EML1, EML3, ENOX2, ENSA, ENTPD1, ENTPD6, EP300, EPB41L1, EPB41L3, EPC1, EPHA6, EPHB1, EPHB6, EPM2A, EPN3, EPS15, ERBB3, ERBIN, ERCC8, ERF, ERG, ERG28, ESR1, ESRRB, ESYT2, ETHE1, ETS2, EXO1, EXOSC4, EXOSC5, EXOSC6, EXOSC7, EXOSC8, EXOSC9, EXPH5, EZR, F10, F13B, F2RL1, F2RL2, F2RL3, F8A1, F9, FA2H, FABP4, FAIM2, FAM162A, FANCD2, FANCE, FANCI, FASN, FAT1, FAT4, FBH1, FBXL6, FBXO2, FBXO3, FBXO30, FBXO44, FBXO5, FBXW7, FBXW8, FCGR2B, FFAR1, FGD1, FGD6, FGF18, FGF8, FGF9, FGFR1, FGFR4, FGG, FHIP1B, FHIT, FHL3, FIS1, FKBP6, FLI1, FLNC, FMN1, FMOD, FNBP1, FNBP1L, FNBP4, FOSL2, FOXF2, FOXK2, FOXL1, FOXM1, FOXN3, FRMD5, FSHR, FTH1, FUBP3, FUT7, FXYD3, FZD8, FZD9, FZR1, G2E3, G3BP1, G3BP2, G6PD, GAB1, GAB3, GABARAPL1, GABBR2, GABRB1, GABRB3, GABRD, GABRG2, GABRG3, GAD1, GADD45G, GADD45GIP1, GALNT1, GALNT12, GALNT14, GALNT2, GALNT4, GANAB, GATD3, GBF1, GCKR, GCM1, GDF6, GDF7, GDI2, GFI1B, GGT7, GH1, GHSR, GLG1, GLIPR2, GLIS2, GLIS3, GLRX3, GLUL, GLYAT, GM2A, GMCL1, GMEB2, GMFB, GMNN, GNA12, GNA14, GNAI2, GNAQ, GNAZ, GNB3, GNB4, GNG4, GNPDA1, GNRHR, GOLM1, GORAB, GORASP1, GORASP2, GPAA1, GPC4, GPD1, GPD2, GPI, GPKOW, GPR183, GPR50, GPRASP3, GPRC5C, GRAP, GRIA1, GRIK1, GRIK2, GRIK3, GRIK4, GRIN2D, GRIP1, GRK1, GRK2, GRK5, GRK7, GRM4, GRM7, GRPR, GSC, GSDME, GSR, GSTM2, GSTM4, GSTO1, GTF2E1, GTF2F2, GTF3A, GTF3C3, GTPBP1, GTPBP10, GTPBP4, GUCY1A1, GUCY2D, GUCY2F, GYPC, GZMB, H1-4, H1-5, H2AC18, H2AC4, H2AC6, H2BC15, H2BC3, H2BC5, H4C1, HABP2, HACL1, HAMP, HAPLN1, HAX1, HCFC2, HCK, HCRT, HDAC4, HDLBP, HEATR1, HEBP2, HECW1, HERC2, HERPUD1, HES1, HES5, HESX1, HEYL, HGFAC, HGS, HHIP, HIC2, HIPK2, HIPK3, HLA-A, HLA-B, HLA-DPA1, HLA-DPB1, HLA-DQA1, HLA-DQB1, HLA-DRB1, HM13, HMG20A, HMGA1, HMGB1, HMGB2, HMGCR, HMGN1, HMGN2, HMGN3, HNF1B, HNRNPA0, HNRNPK, HNRNPU, HOXA13, HOXA7, HOXB13, HPN, HPS5, HS1BP3, HSD17B10, HSF2BP, HSFX1, HSP90B1, HSPA14, HSPA4L, HSPA5, HSPB8, HSPB9, HTATIP2, HTN3, HTR1A, HTR1B, HTRA2, HTT, HYI, HYLS1, IAPP, ICAM1, ICAM5, ID1, IER3, IFI35, IFIT2, IFITM1, IFITM2, IFT38, IFT54, IGBP1, IGF2R, IGFBP6, IGFBP7, IGHMBP2, IGSF1, IGSF21, IK, IKBKG, IKZF1, IKZF4, IL12A, IL12RB2, IL17B, IL18RAP, IL1A, IL1R1, IL1RAPL1, IL2, IL21, IL22RA1, IL2RA, IL2RB, IL3, IL31RA, IL33R, IL36R, IL4, IL5, IL6, IL6ST, IL7, ILF2, ILK, ILKAP, IMMT, IMP3, IMPA1, IMPA2, INCA1, ING2, ING3, ING4, ING5, INO80B, INO80C, INSIG1, INTS11, INVS, IQCB1, IQCN, IRAK1, IRF9, IRX4, IRX5, ITGA5, ITGA6, ITGAV, ITK, ITPKB, ITPRID2, ITPRIP, IWS1, JDP2, JMY, JPH3, JUP, KANK1, KAT5, KCNA1, KCNA10, KCNA2, KCNB1, KCNC1, KCND2, KCNG3, KCNIP4, KCNJ5, KCNJ9, KCNK15, KCNN4, KCNV2, KDM1A, KHDRBS2, KHDRBS3, KIF22, KIF23, KIF2B, KIF3A, KIF5B, KIFC2, KISS1R, KIT, KITLG, KLF12, KLF13, KLHL1, KLHL2, KLHL27, KLHL8, KLK1, KLK5, KLK6, KLRC4, KNL1, KREMEN1, KRT15, KRT18, KRT6A, KRT9, KRTAP4-12, L1CAM, L3MBTL2, LAMA3, LAMA4, LANCL1, LCMT1, LDHA, LDHB, LDHD, LEP, LGALS3, LGALS3BP, LIFR, LIG1, LIMA1, LIMS1, LIN9, LITAF, LMAN1, LMO1, LMO2, LMX1B, LOXL1, LPAR3, LPP, LRAT, LRG1, LRRCC1, LRRFIP2, LRRN4, LSM3, LSM4, LSP1, LST1, LTBR, LTK, LUC7L, LUC7L2, LUM, LY96, LYAR, LYPD3, LZTS1, LZTS2, M6PR, MACO1, MACROH2A1, MAD2L1, MADD, MAEA, MAFG, MAG, MAGEA12, MAGEE1, MAGI2, MAL2, MALL, MAMSTR, MAN1C1, MAP1A, MAP1LC3A, MAP1S, MAP2K1, MAP2K4, MAP3K1, MAP3K2, MAP4K3, MAP4K5, MAPK3, MAPKAP1, MAPKBP1, MARCKSL1, MAST1, MATN3, MATN4, MAVS, MBD3, MBL2, MBTPS1, MBTPS2, MC1R, MC5R, MCHR1, MCM7, MCM8, MCRS1, MDM2, MEAF6, MECOM, MECR, MED11, MED25, MED29, MED30, MED31, MED4, MED7, MED8, MEF2C, MEGF10, MEN1, MEOX1, MEP1B, METAP2, METTL2B, METTL9, MEX3B, MFNG, MGAM, MIB2, MICA, MICAL3, MICB, MID1, MINDY1, MKRN1, MLH3, MMP1, MMP14, MMP24, MMP26, MMP3, MMP7, MMP8, MMS19, MNAT1, MOCS2, MOCS3, MORF4L2, MORN2, MPP2, MPP3, MRE11, MRFAP1L1, MRGPRX2, MRPL4, MRPL42, MRPS26, MRPS34, MRPS9, MSH4, MSH5, MSR1, MT-ND4, MTMR11, MTMR8, MTNR1A, MTSS1, MTTP, MUC13, MUC20, MUC4, MUL1, MUSK, MVD, MXI1, MYBPC3, MYCBPAP, MYF5, MYF6, MYG1, MYH1, MYH2, MYH4, MYH7, MYL3, MYO18B, MYO1A, MYO1E, MYO3A, MYO7A, MYOD1, MYOM1, MYOZ3, MYT1, NAA10, NAB1, NAE1, NAP1L5, NAPG, NARS1, NAXE, NCAPG2, NCF2, NCKAP5, NCLN, NCOA5, NDC80, NDE1, NDEL1, NDFIP1, NDUFA5, NDUFAF1, NDUFB10, NDUFS6, NEBL, NEDD1, NEK2, NEK6, NEURL2, NF2, NFASC, NFATC1, NFE2, NFKBIA, NFKBIE, NFU1, NFX1, NGEF, NGFR, NHLH1, NHLH2, NIN, NIPBL, NISCH, NKD2, NLE1, NMB, NME1, NME2, NMT1, NOAZFP, NOC4L, NOG, NOL3, NOM1, NOMO3, NONO, NOS1AP, NPDC1, NPFF, NPHP4, NPNT, NPY2R, NR1H2, NR1I2, NR1I3, NR2E3, NR2F1, NR2F6, NR3C1, NR4A1, NR4A2, NR6A1, NRAP, NRAS, NRBP1, NRF1, NRG3, NRG4, NRIP2, NRSN1, NRTN, NSL1, NSUN2, NTF4, NUAK2, NUB1, NUP37, NUP62CL, NUP98, NXF1, NXPH2, NXPH3, OBSCN, OCLN, ODC1, ODF2, ODF2L, OFD1, OGFOD2, OIP5, OLFM4, OLFML3, OPN1MW, OPRK1, ORAI1, OSBP, OSBP2, OSGEP, OTUB2, OTUD5, OVGP1, P2RX4, P4HB, PA2G4, PABPN1, PACS1, PACS2, PAG1, PAIP1, PAIP2, PAK2, PAK6, PALLD, PAM, PARD3, PARP11, PARP14, PARP4, PARP9, PATJ, PAWR, PAX8, PCBD2, PCBP1, PCDH7, PCID2, PCIF1, PCNA, PCOLCE, PCSK7, PDCD10, PDCD11, PDE9A, PDGFA, PDGFRB, PDHB, PDIK1L, PDK1, PDK2, PDK3, PDP2, PEBP1, PEDS1-UBE2V1, PEF1, PELI1, PER1, PER2, PEX14, PEX19, PEX2, PEX6, PFDN4, PGD, PGF, PHACTR1, PHACTR4, PHAX, PHF1, PHKB, PI4K2A, PIGA, PIGR, PIK3C3, PIK3R5, PIPOX, PITPNA, PIWIL2, PJA1, PKP2, PLA2G1B, PLA2G4A, PLAAT4, PLAT, PLCG1, PLD1, PLEK, PLEKHA5, PLEKHB2, PLEKHG2, PLEKHM2, PLK3, PLOD3, PLP1, PLP2, PLSCR1, PLSCR4, PLXNB1, PNO1, PODXL2, POLA1, POLD1, POLD2, POLD3, POLDIP3, POLE3, POLK, POLR2E, POLR2F, POLR2H, POLR2J, POLR2L, POLR3A, POLR3C, POLR3H, POP1, POP7, PPARD, PPEF2, PPFIA2, PPFIA3, PPHLN1, PPIF, PPM1B, PPP1R14A, PPP1R15A, PPP1R9A, PPP2CA, PPP2R1A, PPP2R3A, PPP2R3B, PPP2R5C, PPP2R5D, PPP3CA, PPP4C, PPP6C, PPY, PRDX4, PRDX6, PRELP, PRICKLE2, PRKAA1, PRKACA, PRKAR2A, PRKCG, PRKCQ, PRKCSH, PRKCZ, PRKDC, PRKRA, PRLHR, PRMT1, PRMT5, PROC, PRP4K, PRPF40A, PRR13, PRSS23, PRSS3, PRTFDC1, PRUNE1, PSIP1, PSKH1, PSMA3, PSMB1, PSMB4, PSMB6, PSMC3IP, PSMC4, PSMC5, PSMD5, PSMD6, PTBP1, PTF1A, PTGER3, PTGES2, PTGES3, PTGIR, PTGS1, PTH2R, PTK2B, PTOV1, PTP4A1, PTP4A2, PTPN18, PTPN22, PTPN23, PTPN3, PTPRB, PTPRC, PTPRD, PTPRE, PTPRJ, PTPRK, PTPRO, PTPRR, PUM1, PWP1, PYCR2, PYGM, PYGO1, RAB11FIP2, RAB11FIP5, RAB13, RAB14, RAB26, RAB27A, RAB2A, RAB2B, RAB31, RAB32, RAB3A, RAB3B, RAB5B, RAB5C, RAB7A, RAB8A, RAB9A, RABAC1, RABEP1, RABGAP1, RAD17, RAD23A, RAD51AP1, RAD51C, RAE1, RAG1, RAI1, RALBP1, RALGPS2, RAMP2, RAMP3, RAN, RANBP1, RANBP9, RAP1GAP, RAP1GDS1, RAP2A, RAP2B, RASA1, RASA4, RASSF5, RASSF8, RAX, RAX2, RB1, RBBP4, RBBP7, RBL1, RBM10, RBM24, RBM4, RBM41, RBP1, RBP3, RCAN3, RCBTB2, RECK, REG3A, RELT, RETN, REV1, REX1BD, RFC1, RFC3, RFLNA, RGL4, RGR, RGS2, RGS20, RGS4, RHAG, RILP, RINT1, RIOX2, RIPK4, RLN3, RNASE2, RNASEL, RND1, RND2, RNF114, RNF14, RNF144A, RNF144B, RNF2, RNF5, RNH1, RNMT, RNPEP, ROCK2, RORA, RPE, RPGR, RPGRIP1, RPH3A, RPIA, RPL13, RPL14, RPL18A, RPL31, RPL7, RPLP0, RPP14, RPP38, RPS18, RPS26, RPS28, RPS6KA1, RPS6KA6, RPS6KB1, RRAD, RRBP1, RREB1, RRM2B, RRN3, RRP12, RRP1B, RSF1, RSRC1, RSU1, RTKN, RTN4, RUNX2, RUSC1, RWDD2B, RXFP2, RXRA, RXRB, RXRG, S100A6, S100A9, S100B, S1PR1, S1PR2, SAA2, SAMM50, SCAMP1, SCAMP3, SCAPER, SCHIP1, SCN2A, SCN3B, SCNN1A, SCNN1D, SCT, SCYL1, SCYL2, SDC1, SDCBP, SEC14L2, SEC23A, SEC24B, SEC31A, SELP, SEMA6A, SEMA6D, SERP1, SERPINB2, SERPINC1, SETDB1, SEZ6, SF3B1, SF3B3, SFRP1, SFTPA1, SGCA, SGSM2, SH2D1B, SH2D2A, SH3GL1, SH3KBP1, SH3PXD2A, SH3RF1, SH3YL1, SHC1, SHMT2, SHPRH, SHROOM2, SIAH1, SIK1, SIK3, SIKE1, SIN3B, SIVA1, SIX5, SIX6, SKA1, SKIC2, SKIC3, SKIC8, SKIL, SKP2, SLAMF1, SLAMF7, SLC12A2, SLC12A3, SLC16A1, SLC16A10, SLC16A2, SLC17A1, SLC18A2, SLC1A4, SLC25A11, SLC25A34, SLC25A36, SLC35E1, SLC38A2, SLC38A3, SLC4A3, SLC6A1, SLC6A12, SLC6A3, SLC6A9, SLC8A1, SLC9A3, SLC9A4, SLC9A5, SLC9A6, SLC9A7, SLIT1, SLK, SLN, SMAD9, SMAP1, SMARCA1, SMARCC1, SMARCD2, SMARCE1, SMC1A, SMC1B, SMC3, SMG5, SMG6, SMNDC1, SNAP91, SNAPC2, SNAPC5, SNCA, SNCAIP, SNCB, SNCG, SND1, SNRPN, SNTG1, SNX13, SNX19, SNX4, SOCS2, SORD, SOX10, SOX13, SOX18, SOX5, SP1, SP100, SPAG7, SPAG9, SPART, SPATA20, SPATC1, SPG7, SPHKAP, SPIN1, SPINT2, SPOCK3, SPRED2, SPRR1A, SPRY2, SPTLC1, SPTLC2, SQSTM1, SRA1, SRC, SRCIN1, SRFBP1, SRI, SRP54, SRPK2, SRRT, SS18, SSBP1, SSBP3, SSBP4, SSH1, SSTR1, SSTR5, ST14, ST3GAL4, ST6GAL1, ST8SIA2, STAG2, STAM2, STAMBPL1, STAP2, STAR, STAT4, STAT5B, STIL, STIM1, STK35, STK38, STRADA, STX2, STX6, STX7, STYXL1, SUGT1, SUMO2, SUN1, SUPT3H, SWAP70, SYNC, SYNGAP1, SYNJ2BP, SYNRG, SYPL1, SYT1, SYT3, SYT4, TACR3, TAF1, TAF11, TAF12, TAF1B, TAF1D, TAF7, TAL2, TALDO1, TANC1, TAP1, TARDBP, TBC1D10A, TBC1D25, TBC1D3C, TBC1D3F, TBC1D5, TBK1, TBL1XR1, TBL3, TBR1, TBX5, TCEAL1, TCERG1, TEAD1, TERT, TESC, TF, TFB2M, TFDP1, TFE3, TFEB, TFG, TFIP11, TFR2, TGFB1, TGFBR1, TGM2, TH, THAP4, THAP7, THAP8, THBS3, THOC7, THY1, TIAM2, TICAM2, TIFA, TIMM17B, TIMM23, TIMP4, TIPARP, TLN1, TLN2, TLR10, TLR8, TM2D1, TM9SF2, TMCO6, TMEM139, TMEM147, TMEM9B, TMOD2, TMPRSS11A, TNFRSF10C, TNFRSF10D, TNFRSF11B, TNFRSF12A, TNFRSF13B, TNFRSF4, TNFSF12, TNIK, TNK2, TNNC2, TNNI1, TNS1, TOLLIP, TOMM7, TOR1AIP2, TP53I3, TP53INP1, TPD52, TPST1, TPST2, TPT1, TRA2A, TRAF1, TRAPPC2, TRAPPC6A, TRHDE, TRIAP1, TRIM17, TRIM2, TRIM3, TRIM33, TRIM38, TRIM41, TRIM46, TRIM69, TRIOBP, TRIP4, TRMT1, TRPC5, TRPM2, TRPM6, TRPV1, TSC2, TSC22D4, TSFM, TSG101, TSHB, TSNAX, TSPAN3, TSPAN7, TSPY1, TSSK3, TST, TTC14, TTC28, TTF2, TTN, TTPAL, TUBA1A, TUBG2, TUFM, TUSC3, TWF1, TXNDC9, TXNL4B, TYK2, TYRP1, U2AF2, UBAC1, UBE2A, UBE2B, UBE2E3, UBE2I, UBE2V2, UBL7, UBLCP1, UBXN1, UBXN11, UBXN2B, UCHL1, UCHL5, UCN2, UCN3, UFSP2, ULBP3, UNC119, UNC5B, UNC5CL, UPF1, UPF2, UQCRC1, USH1G, USHBP1, USP10, USP25, USP54, USP6, USP9X, USP9Y, UTRN, UTY, VANGL1, VANGL2, VAPA, VAPB, VASN, VAV3, VCP, VDAC1, VDAC3, VDR, VEGFC, VIL1, VIM, VPREB3, VPS11, VPS16, VPS35, VPS37B, VPS41, VSIR, VWF, WARS1, WASHC2C, WASHC3, WDR18, WDR5, WDR7, WDR77, WDR83, WDTC1, WFIKKN2, WFS1, WHRN, WNT1, WNT3, WNT5A, WSB2, WWP1, XIRP1, XPC, XPO1, XPO5, XPO6, XRCC2, XRCC4, XRCC5, XRCC6, YARS1, YKT6, YTHDC1, YY1, YY1AP1, ZBTB11, ZBTB17, ZBTB24, ZBTB33, ZBTB48, ZBTB6, ZC3H7A, ZC4H2, ZCCHC10, ZCCHC8, ZDHHC23, ZDHHC4, ZDHHC6, ZER1, ZFAND5, ZFAND6, ZFC3H1, ZFP64, ZFPL1, ZFYVE9, ZG16B, ZIC1, ZMYND11, ZMYND8, ZNF142, ZNF148, ZNF197, ZNF20, ZNF250, ZNF274, ZNF276, ZNF329, ZNF33A, ZNF341, ZNF365, ZNF408, ZNF44, ZNF484, ZNF496, ZNF581, ZNF592, ZNF593, ZNF594, ZNF622, ZNF639, ZNF646, ZNF679, ZNF709, ZNF821, ZNFX1, ZSWIM2, ZUP1, ZZEF1
Column: 12859_2017_1969_MOESM2_ESM.xls-Sheet1-DHX29
Caption: Table 3. The precision, recall and F-measure of CPL algorithm based on RGFSN are 0.3**2**  PredictedComplex.xls is the prediction results of CPL algorithm based on RGFSN. (XLS 622 kb)

Paper: PMC5751769 (part 1 of 10)
